Paper: PMC4313513
Gene lists read by software from the paper's tables and supplementary files (Rummagene). Names were converted to human gene symbols, whatever the organism studied; row order is not kept.

Column: DM2015-758314.nxml--Unnamed_0
Genes (8): IL10, IL13, IL17A, IL1B, IL2, IL4, IL5, IL6
